Paper: PMC12399200
Source: Rummagene, which extracts columns of genes from supplementary tables. Genes are given as human symbols even where the study used another organism, and not in the table's order.

Column: mmc1.pdf-0-Unnamed_0
Genes (7): KDM6A, MMP13, MMP3, CCL3, EZH2, CCL2, KDM6B
